Gene lists read by software from the paper's tables and supplementary files (Rummagene). Names were converted to human gene symbols, whatever the organism studied; row order is not kept.

Genes (152): AATF ABCC1 ABCC6 ACACA ACOXL ACP6 AIFM3 ALDOA ANAPC1 ANKRD34A ANKRD35 ARVCF ASPHD1 BCL2L11 BCL9 BMERB1 C16orf54 C17orf78 C22orf39 CCDC188 CD160 CDC45 CDIPT CDR2 CEP20 CHD1L CLDN5 CLTCL1 COMT CORO1A CRKL CYFIP1 DDX52 DGCR2 DGCR6 DGCR6L DGCR8 DHRS11 DOC2A DUSP14 EDAR EEF2K ESS2 FAN1 FBLN7 FIMP1 FMO5 GDPD3 GGNBP2 GJA5 GJA8 GNB1L GP1BB GPHRA GPHRB GSC2 HIRA HIRIP3 HJV HNF1B IGSF6 INO80E ITGA10 KCTD13 KIF22 KLF13 KLHL22 LHX1 LIX1L LRRC74B LZTR1 MAPK3 MARF1 MAZ MED15 MERTK METTL9 MOSMO MPV17L MRM1 MRPL40 MTMR10 MVP MYH11 MYO19 NDE1 NIPA1 NIPA2 NPIPA1 NPIPA5 NTAN1 NUDT17 OR4M2B OR4N4 OTUD7A P2RX6 PDXDC1 PDZD9 PDZK1 PEX11B PI4KA PIAS3 PIGW POLR3C POLR3E POLR3GL PPP4C PRKAB2 PRODH PRRT2 QPRT RANBP1 RIMBP3 RNF115 RRN3 RTN4R SCARF2 SDR42E2 SEPTIN10 SEPTIN5 SERPIND1 SEZ6L2 SH3RF3 SLC25A1 SLC7A4 SNAP29 SOWAHC SPN SYNRG TADA2A TANGO2 TAOK2 TBX1 TBX6 THAP7 TLCD3B TMEM219 TMEM87B TRMT2A TRPM1 TSSK2 TXNIP TXNRD2 UFD1 UQCRC2 VWA3A YPEL3 ZC3H8 ZDHHC8 ZG16 ZNF74 ZNHIT3
Column: mmc2.xlsx-TableS1-Unnamed_1

Genes (146): AATF ABCC1 ABCC6 ACACA ACOXL ACP6 AIFM3 ALDOA ANAPC1 ANKRD34A ANKRD35 ARVCF ASPHD1 BCL2L11 BCL9 CD160 CDC45 CDIPT CDR2 CEP20 CHD1L CLDN5 CLTCL1 COMT CORO1A CRKL CYFIP1 DDX52 DGCR2 DGCR6 DGCR6L DGCR8 DHRS11 DOC2A DUSP14 EDAR EEF2K ESS2 FAN1 FBLN7 FMO5 GDPD3 GGNBP2 GJA5 GJA8 GNB1L GOLGA6L1 GP1BB GPHRA GPHRB GSC2 HIRA HIRIP3 HJV HNF1B IGSF6 INO80E ITGA10 KCTD13 KIF22 KLF13 KLHL22 LHX1 LIX1L LRRC74B LZTR1 MAPK3 MARF1 MAZ MED15 MERTK METTL9 MPV17L MRM1 MRPL40 MTMR10 MVP MYH11 MYO19 NBPF11 NDE1 NIPA1 NIPA2 NPIPA1 NPIPA5 NTAN1 NUDT17 OR4M2 OR4N4 OTUD7A P2RX6 PDXDC1 PDZD9 PDZK1 PEX11B PI4KA PIAS3 PIGW POLR3C POLR3E POLR3GL PPP4C PRKAB2 PRODH PRRT2 QPRT RANBP1 RIMBP3 RNF115 RRN3 RTN4R SCARF2 SDR42E2 SEPTIN10 SERPIND1 SEZ6L2 SH3RF3 SLC25A1 SLC7A4 SNAP29 SOWAHC SPN SYNRG TADA2A TANGO2 TAOK2 TBX1 TBX6 THAP7 TLCD3B TMEM219 TMEM87B TRMT2A TRPM1 TSSK2 TXNIP TXNRD2 UFD1 UQCRC2 VWA3A YPEL3 ZC3H8 ZDHHC8 ZG16 ZNF74 ZNHIT3
Column: mmc2.xlsx-TableS1-Unnamed_2

Genes (70): ADNP AHDC1 ANK2 ANKRD11 ARID1A ARID1B ASXL1 ASXL2 AUTS2 BCL11A BRD4 BRSK2 CDK13 CHD8 CNOT3 CREBBP CTCF CTNNB1 CUL3 DYRK1A EHMT1 FOXP1 FOXP2 GATAD2B GNAI1 HNRNPK ITPR1 KANSL1 KAT6A KDM6B KIF1A MAGEL2 MED13L MEF2C MEIS2 MYT1L NBEA NIPBL NR4A2 NRXN1 NSD1 NSD2 PACS1 POGZ PPM1D PPP2R5D PUF60 RAD21 RAI1 SATB2 SET SETBP1 SHANK2 SHANK3 SLC2A1 SMAD4 SMARCA2 SMARCA4 SMC3 SOX5 TAOK1 TBL1XR1 TBR1 TCF7L2 TNRC6B TRIM8 TRIO WDFY3 ZEB2 ZNF292
Column: mmc3.xlsx-TableS2-Table_S2_ClinGen_70_autosomal_genes_https_clinicalgenome_org_Related_to_Figure_2; mmc3.xlsx-TableS2-Unnamed_1

Paper: PMC11701252
